Paper: PMC7221091 (part 5 of 7)
Gene lists read by software from the paper's tables and supplementary files (Rummagene). Names were converted to human gene symbols, whatever the organism studied; row order is not kept.

Column: mmc6.xlsx-XChromosome-Unnamed_67
Caption: 1, indicating that primed hPSCs harbor an upregulated active X chromosome (Figure 4A and **Table S5**)  Table S5. RPKM of X-Linked and Autosomal Genes Used for X:A Ratio Analysis, Related to Figure 4
Genes (205): CUL4B ARMCX1 IGBP1 PHF6 PNMA6A SLC25A5 MSN TRO TCEAL9 TFE3 DLG3 TSR2 ARMCX6 MORF4L2 GDPD2 YIPF6 BCOR SSR4 MAGEE1 PABIR2 CENPVL3 SNX12 UBL4A TMSB15A FOXO4 OCRL HCFC1 PORCN HEPH ARMCX2 PDHA1 MCTS1 NDUFA1 BEX5 ARMCX3 TSPAN6 SMS PRAF2 MAGT1 RAP2C HNRNPH2 EFNB1 RPL36A UBQLN2 MAGEH1 RTL8C SMIM10L2B SLC10A3 TIMM8A STK26 NALF2 IRAK1 FLNA DCAF12L2 TCEAL7 FAM3A CRIPTO3 RBBP7 SMARCA1 RLIM RTL8B PQBP1 LAMP2 RPL10 SMIM10L2A XIAP CCNQ HCCS KCND1 AMER1 FTSJ1 NAP1L2 GLA EMD ZXDB TIMP1 ITM2A TMSB4X RTL5 RBM10 DCAF12L1 NUDT11 KCNE5 ELK1 UBE2A BEX2 TCEAL1 USP27X RBMX2 ZBTB33 L1CAM LPAR4 NSDHL UTP14A GSPT2 CCDC22 USP51 TAF9B TCEAL4 AIFM1 ZMYM3 PDZD11 PLP2 SAT1 BCAP31 SOWAHD EOLA2 CETN2 DKC1 WDR13 PIM2 CHST7 PRDX4 ARMCX5 TSPYL2 GPRASP2 SLC6A8 NDUFB11 PLS3 RPL39 OGT PGK1 BEX4 UXT ZNF711 HMGB3 ZDHHC9 TCEAL8 HDAC6 MAGED1 RBM3 CAPN6 SUV39H1 ATP6AP1 MAGED2 CSTF2 MID1IP1 NAA10 HTATSF1 FAM50A RNF113A HUWE1 PRPS1 NXT2 IRS4 F8A1 IDH3G ARAF SLC35A2 PNMA3 EBP SMIM10 GPC4 HSD17B10 ARHGAP4 MED12 SLC7A3 NUDT10 ERCC6L TMEM47 OTUD5 G6PD WDR45 LAS1L GDI1 ZNF275 PIGA SPIN4 FMR1 GPKOW PDZD4 SPIN2B APEX2 COX7B PJA1 RAB39B SOX3 STEEP1 GNL3L LAGE3 BEX3 GABRQ USP11 LDOC1 RTL8A ZIC3 C1GALT1C1 BEX1 SLC38A5 TCEAL2 ATP6AP2 VMA21 CCDC120 PLP1 FUNDC2 RBMX GRIPAP1 PGRMC1 MMGT1 PBDC1 PSMD10 FAM199X NONO VBP1 TIMM17B

Column: mmc6.xlsx-XChromosome-Unnamed_69
Caption: 1, indicating that primed hPSCs harbor an upregulated active X chromosome (Figure 4A and **Table S5**)  Table S5. RPKM of X-Linked and Autosomal Genes Used for X:A Ratio Analysis, Related to Figure 4
Genes (202): HEPH MAGED2 PORCN CENPVL3 GLA TSPAN6 KCNE5 BEX1 RLIM FUNDC2 PLP1 DCAF12L2 ARHGAP4 CUL4B WDR45 NUDT10 DCAF12L1 SLC7A3 HMGB3 RTL5 ARAF STK26 GLUD2 PDZD11 VMA21 NXT2 RAP2C ARMCX3 IRAK1 TCEAL4 SMIM10L2B SOX3 RTL8A CCDC120 USP27X TIMP1 PRDX4 PNMA6A TAFAZZIN PHF6 ARMCX5 MSN TCEAL9 HDAC6 SMARCA1 SNX12 NAP1L2 SAT1 NDUFB11 LAMP2 AMER1 MAGT1 FMR1 TSR2 TIMM8A MED12 DKC1 PIM2 USP11 BCAP31 PJA1 ZDHHC9 MMGT1 RPL10 HTATSF1 IDH3G HCFC1 CHST7 LDOC1 UXT TIMM17B ARMCX6 RNF113A TCEAL7 WDR13 TCEAL8 FOXO4 TMEM47 BCOR PRPS1 NONO FAM199X RBBP7 MCTS1 FAM3A C1GALT1C1 CSTF2 NUDT11 ITM2A UBL4A TSPYL2 ZNF275 BEX3 ZXDB RPL39 L1CAM RAB39B NSDHL HCCS TCEAL2 UBE2A PLP2 ARMCX2 CRIPTO3 BEX2 PGK1 ZNF711 SMIM10 RBMX CETN2 SLC6A8 RBM10 ELK1 UBQLN2 PGRMC1 PRAF2 FAM50A GPKOW ZMYM3 AIFM1 LAGE3 PDHA1 SPIN4 FLNA MID1IP1 NAA10 G6PD PQBP1 EBP GRIPAP1 OGT RPL36A ERCC6L SSR4 DLG3 VBP1 USP51 PNMA3 SLC35A2 GSPT2 SMIM10L2A GDI1 GPC4 SUV39H1 APEX2 GABRQ LAS1L TMSB15A CAPN6 ATP6AP2 SLITRK4 RBMX2 GPRASP2 NLGN3 RTL8C HSD17B10 HNRNPH2 SLC10A3 COX7B SLC25A5 LPAR4 IRS4 GNL3L TRO ATP6AP1 HUWE1 TAF9B PABIR2 STEEP1 TFE3 BEX4 PSMD10 CCDC22 ARMCX1 CCNQ MAGEE1 GDPD2 SMS PBDC1 MAGED1 SOWAHD OTUD5 IGBP1 FTSJ1 BEX5 ZBTB33 RTL8B RBM3 YIPF6 ZIC3 NALF2 UTP14A MAGEH1 SPIN2B SLC38A5 EOLA2 EMD PDZD4 TMSB4X MORF4L2 NDUFA1 PLS3

Column: mmc6.xlsx-XChromosome-Unnamed_70
Caption: 1, indicating that primed hPSCs harbor an upregulated active X chromosome (Figure 4A and **Table S5**)  Table S5. RPKM of X-Linked and Autosomal Genes Used for X:A Ratio Analysis, Related to Figure 4
Genes (202): HUWE1 RTL8A SPIN2B OTUD5 COX7B KCNE5 HMGB3 MAGEE1 WDR45 BEX1 C1GALT1C1 RPL39 FTSJ1 ZMYM3 SLC35A2 HNRNPH2 RTL5 ZIC3 BCAP31 USP51 STK26 MED12 USP11 SOWAHD TRO GNL3L LAGE3 CCDC120 L1CAM SMIM10L2A SUV39H1 ARMCX5 BCOR MORF4L2 PIM2 TIMM8A CCDC22 LAMP2 TSPAN6 PNMA3 VBP1 NUDT10 GPC4 RBM10 MMGT1 PRPS1 RTL8C SLITRK4 PDZD11 PLS3 SMS PSMD10 IRAK1 PBDC1 PHF6 PLP1 SPIN4 FAM199X RLIM TMEM47 HDAC6 TCEAL8 STEEP1 ELK1 ATP6AP1 IDH3G MAGEH1 PORCN MAGED2 DCAF12L1 ZNF711 UXT ATP6AP2 DLG3 TMSB15A RBMX2 TFE3 NLGN3 FAM3A TSPYL2 PGRMC1 CETN2 SMIM10L2B EMD UBE2A SLC6A8 NUDT11 GPKOW NDUFB11 CRIPTO3 GDPD2 SLC25A5 PDHA1 CAPN6 FMR1 NSDHL BEX2 SMIM10 ARMCX1 TAF9B CENPVL3 MAGT1 RAP2C ERCC6L PLP2 HEPH RTL8B TMSB4X DKC1 EBP NDUFA1 FAM50A PJA1 MAGED1 FUNDC2 IRS4 ARHGAP4 GDI1 SOX3 AIFM1 NAA10 RBMX PDZD4 ARMCX6 GABRQ BEX5 TCEAL4 ZXDB ZNF275 NALF2 TCEAL7 PRAF2 WDR13 RPL36A F8A1 SLC7A3 RBM3 HCFC1 NXT2 CSTF2 NONO UBQLN2 DCAF12L2 RNF113A MSN LPAR4 FOXO4 HSD17B10 RPL10 GLUD2 ZDHHC9 SSR4 ZBTB33 HTATSF1 ARAF CCNQ NAP1L2 UTP14A PGK1 BEX4 SLC10A3 GPRASP2 BEX3 TCEAL9 SLC38A5 MCTS1 SAT1 YIPF6 SMARCA1 HCCS APEX2 TIMM17B RAB39B AMER1 LAS1L PNMA6A USP27X CUL4B GLA PQBP1 ARMCX3 LDOC1 ARMCX2 TIMP1 ITM2A UBL4A FLNA IGBP1 VMA21 CHST7 MID1IP1 GRIPAP1 OGT G6PD SNX12 RBBP7 TCEAL2 PABIR2 PRDX4 TSR2 GSPT2 EOLA2

Column: mmc6.xlsx-XChromosome-Unnamed_72
Caption: 1, indicating that primed hPSCs harbor an upregulated active X chromosome (Figure 4A and **Table S5**)  Table S5. RPKM of X-Linked and Autosomal Genes Used for X:A Ratio Analysis, Related to Figure 4
Genes (120): HDAC6 PDHA1 SPIN4 SLC7A3 PGAM4 STEEP1 PRDX4 XAGE2 TSC22D3 ABCD1 UBQLN2 PQBP1 HMGB3 IRAK1 GDPD2 PGK1 DLG3 HAPSTR2 HCCS NDUFB11 WDR13 GPKOW G6PD RTL8A PGRMC1 UBL4A APEX2 ARAF PRPS1 RBM3 FUNDC2 NSDHL GDI1 BCOR SLC35A2 DKC1 ZDHHC9 DUSP9 LAGE3 CCNQ TAFAZZIN TIMP1 FAM50A PSMD10 EBP SAT1 L1CAM ARMCX6 EOLA1 FLNA MSN UXT EOLA2 MAGED2 ZXDB USP11 CETN2 SLC10A3 RBM10 TIMM17B BEX2 MID1IP1 PLXNA3 RPL39 ZMYM3 COX7B SNX12 PJA1 ATP6AP1 SSR4 ELK1 NONO MORF4L2 LAS1L RBBP7 TRO TMSB4X TSR2 ZIC3 SUV39H1 TIMM8A RBMX GNL3L NDUFA1 EMD CCDC120 PORCN LDOC1 NAA10 HSD17B10 RTL8B IDH3G OTUD5 HCFC1 GLA MAGEB2 SLC6A8 RNF113A BEX3 UBE2A ARMCX2 HUWE1 FTSJ1 PDZD11 TFE3 ATP6AP2 BCAP31 MAGEH1 CCDC22 PIM2 GABRQ SMIM10L2A TCEAL8 CSTF2 SLC25A5 FAM3A TSPYL2 RTL8C BEX4 RPL10

Column: mmc6.xlsx-XChromosome-Unnamed_73
Caption: 1, indicating that primed hPSCs harbor an upregulated active X chromosome (Figure 4A and **Table S5**)  Table S5. RPKM of X-Linked and Autosomal Genes Used for X:A Ratio Analysis, Related to Figure 4
Genes (119): UBL4A CCNQ RPL39 RPL10 RBM10 LAGE3 IRAK1 IDH3G COX7B NDUFB11 TIMM8A TMSB4X SNX12 RTL8A UBQLN2 TFE3 HUWE1 HSD17B10 SLC10A3 ARMCX6 RBMX PSMD10 FAM50A GDI1 UXT SMIM10L2A SPIN4 L1CAM MAGED2 TCEAL8 DUSP9 EBP F8A1 LDOC1 ATP6AP2 GLA ZMYM3 EMD PLXNA3 RBM3 TIMM17B PDZD11 APEX2 PQBP1 LAS1L GABRQ TIMP1 TRO RNF113A CCDC22 NAA10 RTL8B FUNDC2 FTSJ1 XAGE2 MID1IP1 UBE2A FAM3A SAT1 ARAF HDAC6 ZXDB MSN EOLA1 NSDHL SUV39H1 PORCN EOLA2 ELK1 SLC25A5 SLC7A3 CSTF2 ZIC3 OTUD5 TSC22D3 ABCD1 SSR4 PDHA1 BEX4 HCFC1 HMGB3 BEX2 PIM2 ATP6AP1 PGAM4 TSPYL2 SLC6A8 ARMCX2 MAGEB2 NONO PGK1 TSR2 MAGEH1 DLG3 HCCS USP11 GPKOW DKC1 RBBP7 PRDX4 GDPD2 WDR13 NDUFA1 PRPS1 MORF4L2 ZDHHC9 RTL8C GNL3L PGRMC1 STEEP1 BEX3 PJA1 G6PD BCOR CETN2 SLC35A2 FLNA BCAP31 CCDC120

Column: mmc6.xlsx-XChromosome-Unnamed_75
Caption: 1, indicating that primed hPSCs harbor an upregulated active X chromosome (Figure 4A and **Table S5**)  Table S5. RPKM of X-Linked and Autosomal Genes Used for X:A Ratio Analysis, Related to Figure 4
Genes (117): IDH3G FTSJ1 HCFC1 CCNQ ARAF PGAM4 ABCD1 OTUD5 RTL8A IRAK1 APEX2 TSC22D3 ATP6AP2 HAPSTR2 UBQLN2 TSPYL2 GLA FUNDC2 EOLA1 RBM3 NSDHL TAFAZZIN HSD17B10 SSR4 LAGE3 BCOR ELK1 TIMP1 MAGEH1 GDI1 LAS1L RTL8B FAM50A GPKOW PGRMC1 PRDX4 EMD TIMM8A TMSB4X SLC25A5 UBE2A GNL3L PSMD10 MSN SPIN4 EBP PIM2 ZXDB DUSP9 NONO PGK1 BEX4 ZDHHC9 DLG3 DKC1 STEEP1 TRO L1CAM HMGB3 RBM10 FLNA CCDC22 RPL10 PORCN PRPS1 RTL8C TBC1D25 NAA10 SLC35A2 TIMM17B CSTF2 BEX3 ZIC3 UBL4A SAT1 CETN2 G6PD TFE3 ARMCX2 PDZD11 NDUFA1 ARMCX6 ZMYM3 EOLA2 NDUFB11 SNX12 RNF113A PQBP1 GDPD2 MAGEB2 LDOC1 SLC10A3 PPP1R2C FAM3A MID1IP1 HCCS TSR2 PDHA1 TCEAL8 SLC6A8 HDAC6 UXT WDR13 SMIM10L2A COX7B MAGED2 BEX2 ATP6AP1 CCDC120 SLC7A3 RBMX RPL39 PJA1 BCAP31 USP11 SUV39H1 MORF4L2

Column: mmc6.xlsx-XChromosome-Unnamed_76
Caption: 1, indicating that primed hPSCs harbor an upregulated active X chromosome (Figure 4A and **Table S5**)  Table S5. RPKM of X-Linked and Autosomal Genes Used for X:A Ratio Analysis, Related to Figure 4
Genes (116): PDHA1 NAA10 GNL3L ATP6AP2 PQBP1 GDI1 TIMP1 EOLA1 GPKOW FTSJ1 UXT RPL39 ZXDB SPIN4 SSR4 IDH3G HMGB3 CCDC22 RTL8A ARMCX2 ZDHHC9 FUNDC2 G6PD RTL8C SAT1 OTUD5 UBE2A IRAK1 LDOC1 BEX3 RBM3 RTL8B SLC10A3 ABCD1 APEX2 PORCN FAM3A ATP6AP1 ZMYM3 ARMCX6 TIMM8A MAGEH1 EBP FAM50A TMSB4X CETN2 RBM10 PSMD10 MORF4L2 CSTF2 TSC22D3 NONO PPP1R2C BEX4 ARAF PGK1 MSN LAS1L LAGE3 SNX12 SLC7A3 TFE3 NDUFB11 HDAC6 BEX2 EOLA2 L1CAM PJA1 TIMM17B SUV39H1 PRDX4 HCCS TSPYL2 RNF113A PGAM4 TSR2 NDUFA1 STEEP1 NSDHL ELK1 TRO PDZD11 SLC35A2 RPL10 UBL4A HCFC1 WDR13 GLA TBC1D25 DLG3 MAGEB2 DUSP9 COX7B F8A1 HSD17B10 BCOR UBQLN2 PIM2 RBMX SMIM10L2A BCAP31 PRPS1 CCDC120 DKC1 FLNA CCNQ TCEAL8 ZIC3 PGRMC1 EMD MID1IP1 GDPD2 USP11 SLC6A8 MAGED2 SLC25A5

Column: mmc6.xlsx-XChromosome-Unnamed_78
Caption: 1, indicating that primed hPSCs harbor an upregulated active X chromosome (Figure 4A and **Table S5**)  Table S5. RPKM of X-Linked and Autosomal Genes Used for X:A Ratio Analysis, Related to Figure 4
Genes (213): ZBTB33 SLC10A3 PLP1 NUDT11 GRIPAP1 KCND1 BEX4 ARMCX3 SMS GLUD2 TCEAL8 PJA1 GNL3L GPRASP2 CCNQ STEEP1 SNX12 GDI1 UBL4A LAS1L RNF113A PHF6 BCAP31 EFNB1 MAP7D3 AMER1 GSPT2 HCCS G6PD RPL36A ARMCX1 SOWAHD PDZD11 RLIM BCOR KLHL34 BEX5 LPAR4 DLG3 SPIN4 ARMCX2 MMGT1 PLP2 APEX2 TSPAN6 SLC7A3 LDOC1 WDR13 SMIM10 SLC25A5 MAGT1 RPL39 HDAC6 GPR50 PORCN MED12 OTUD5 UBE2A MAGEB17 NSDHL IRAK1 BGN FAM199X SUV39H1 RBM10 MAGEH1 LAMP2 USP11 CETN2 NUDT10 ZDHHC9 ZNF449 TIMM8A TRO NDUFB11 MAGEE1 SLC38A5 SMIM10L2B ARAF ERCC6L RPL10 TSR2 NXT2 IGBP1 FTSJ1 RTL8B PGRMC1 AIFM1 ARMCX6 UBQLN2 IRS4 UTP14A UXT SMIM10L2A DCAF12L1 FMR1 NONO XIAP RTL8C ELK1 RBMX SLC16A2 PRPS1 SEPTIN6 VBP1 SLITRK4 DYNLT3 GLA STK26 RBBP7 PRDX4 TFE3 ARMCX5 TMSB4X PIM2 THOC2 PBDC1 PQBP1 PGK1 TIMM17B TIMP1 SSR4 PLXNA3 TEX13B MID1IP1 GNG5B HTATSF1 EMD VMA21 PDZD4 CRIPTO3 C1GALT1C1 GPC4 GDPD2 SMARCA1 PDHA1 SLC6A8 CSTF2 TAF9B HSD17B10 ATP6AP1 RAP2C NAA10 RAB39B RBM3 TMSB15A CUL4B FAM50A TMEM47 OCRL NAP1L2 LAGE3 USP27X MAGED1 HMGB3 ZMYM3 BEX3 BEX2 NDUFA1 TSPYL2 ZIC3 TCEAL7 TCEAL4 SLITRK2 KCNE5 BEX1 EBP NKRF MSN USP51 CCDC120 FLNA FUNDC2 ZNF711 RBMX2 FHL1 TAFAZZIN COX7B FAM3A RTL8A HNRNPH2 YIPF6 GPKOW MCTS1 HAPSTR2 DKC1 SAT1 TCEAL9 ITM2A ACSL4 TCEAL1 NKAP FOXO4 MAGED2 PLS3 RTL3 OGT PNMA3 UPF3B PRPS2 ATP6AP2 GABRQ EOLA2 L1CAM MOSPD1 HUWE1 PSMD10 ZXDB MORF4L2 PRAF2 SLC35A2 HCFC1 IDH3G

Column: mmc6.xlsx-XChromosome-Unnamed_79
Caption: 1, indicating that primed hPSCs harbor an upregulated active X chromosome (Figure 4A and **Table S5**)  Table S5. RPKM of X-Linked and Autosomal Genes Used for X:A Ratio Analysis, Related to Figure 4
Genes (212): SUV39H1 FUNDC2 PLS3 ARMCX5 NKRF ZIC3 BCAP31 ARMCX3 TCEAL1 UPF3B CCNQ AMER1 NUDT10 TIMP1 NAA10 NUDT11 HCFC1 USP51 FTSJ1 UXT TEX13B MORF4L2 ZDHHC9 ITM2A ATP6AP1 GDPD2 ZXDB PSMD10 GNG5B ARMCX6 PGK1 WDR13 GABRQ F8A1 TCEAL8 NXT2 RPL10 DKC1 ZBTB33 IDH3G COX7B TCEAL9 LAS1L MMGT1 VBP1 IGBP1 RTL8B FLNA GLUD2 SLC16A2 CSTF2 MAGEB17 HNRNPH2 YIPF6 PIM2 UBQLN2 XIAP LAMP2 TIMM17B PHF6 MAGEE1 RBBP7 RBM10 THOC2 GPKOW AIFM1 TIMM8A C1GALT1C1 SNX12 GPRASP2 SMIM10L2B EBP RTL8A UBL4A MID1IP1 DLG3 VMA21 OCRL KCND1 HUWE1 EFNB1 RBMX NAP1L2 SLITRK2 GRIPAP1 G6PD EOLA2 BEX4 MAGED1 FAM199X PDZD4 FAM50A L1CAM FOXO4 RTL3 ARMCX1 PLP2 TMSB4X RBMX2 GNL3L RTL8C USP11 ACSL4 PDHA1 RAB39B LDOC1 SPIN4 SMIM10L2A GLA OGT PBDC1 BCOR RAP2C NDUFB11 IRAK1 NKAP MED12 TSR2 SLITRK4 OTUD5 APEX2 FAM3A GDI1 HTATSF1 RBM3 HDAC6 CETN2 BEX2 KLHL34 HSD17B10 BEX5 ZNF711 SLC35A2 PORCN DYNLT3 UBE2A ARAF STEEP1 TMEM47 SLC6A8 SLC25A5 IRS4 NSDHL SLC7A3 TSPAN6 DCAF12L1 PRDX4 TAF9B NDUFA1 MAP7D3 SEPTIN6 RLIM USP27X PLXNA3 TSPYL2 CRIPTO3 CUL4B BGN PLP1 LAGE3 TCEAL4 ELK1 PNMA3 RPL36A UTP14A PQBP1 MAGT1 BEX3 BEX1 ZMYM3 EMD TFE3 KCNE5 NONO FMR1 GPC4 CCDC120 RNF113A MCTS1 ATP6AP2 GPR50 SMS ERCC6L PDZD11 SLC38A5 PJA1 TCEAL7 GSPT2 ARMCX2 SAT1 MSN SSR4 HCCS SOWAHD HMGB3 RPL39 TMSB15A TRO MAGEH1 LPAR4 SMIM10 SLC10A3 MOSPD1 ZNF449 FHL1 MAGED2 PRPS2 PRAF2 PGRMC1 SMARCA1 PRPS1 STK26

Column: mmc6.xlsx-XChromosome-Unnamed_81
Caption: 1, indicating that primed hPSCs harbor an upregulated active X chromosome (Figure 4A and **Table S5**)  Table S5. RPKM of X-Linked and Autosomal Genes Used for X:A Ratio Analysis, Related to Figure 4
Genes (216): FUNDC2 TSPAN6 SUV39H1 KCNE5 TAFAZZIN GNG5B PRPS1 HAPSTR2 GRIPAP1 DLG3 ERCC6L PABIR2 GPRASP2 ZMYM3 NKAP GPC4 RPL39 DCAF12L1 CCNQ MED12 FTSJ1 HCCS ZNF449 SSR4 FAM199X HDAC6 GLA BCOR MAGEE1 SAT1 PHF6 NUDT11 RAP2C L1CAM HTATSF1 PLXNA3 TFE3 APEX2 ARMCX2 TIMM17B UXT GABRQ G6PD PDHA1 BEX4 UBL4A MAGED1 OCRL ARMCX1 VBP1 RAB39B GLUD2 TSPYL2 TIMP1 YIPF6 MCTS1 RBM3 LAS1L SLITRK2 IRAK1 CRIPTO3 OGT RPL10 PIM2 RPL36A PRPS2 CCDC120 DKC1 PGRMC1 USP27X SLC16A2 THOC2 TCEAL9 TRO MORF4L2 PORCN RBBP7 TIMM8A RTL8C TEX13B ATP6AP1 HNRNPH2 PSMD10 BCAP31 RTL8A PDZD4 FMR1 FAM50A ARMCX3 IGBP1 MAGT1 SLC6A8 RBM10 PGK1 ITM2A TCEAL7 FAM3A LAMP2 PIGA AIFM1 NXT2 PQBP1 NKRF SLC10A3 BGN SOX3 OTUD5 EOLA2 GPKOW ELK1 IRS4 ARAF NUDT10 GPR50 LDOC1 MSN SLC7A3 PJA1 SLITRK4 USP11 BEX5 CCDC22 NDUFA1 MAGEH1 PLS3 TSR2 NSDHL VMA21 BEX1 LAGE3 HCFC1 RBMX2 NAP1L2 SMIM10L2B CSTF2 COX7B CETN2 TMEM47 HMGB3 SMIM10L2A SMIM10 ARMCX6 ZBTB33 HUWE1 ACSL4 SMS SLC35A2 MAGED2 IDH3G PBDC1 NDUFB11 NAA10 MPP1 ATP6AP2 RNF113A TCEAL1 RTL8B UTP14A WDR13 ARMCX5 AMER1 GDI1 MAP7D3 TCEAL8 SEPTIN6 GDPD2 SNX12 STEEP1 USP51 BEX2 EMD UBE2A UBQLN2 XIAP SLC38A5 GNL3L RBMX FOXO4 SLC25A5 EBP STK26 FHL1 MID1IP1 TCEAL4 C1GALT1C1 ZXDA PRDX4 BEX3 NONO MOSPD1 ZDHHC9 UPF3B PLP1 GSPT2 SPIN4 FLNA DYNLT3 LPAR4 RLIM ZIC3 CUL4B ZXDB PRAF2 SOWAHD HSD17B10 MAGEB17 TMSB15A TAF9B SMARCA1 EFNB1 MMGT1 KCND1 ZNF711 PNMA3 PDZD11 TMSB4X

Column: mmc6.xlsx-XChromosome-Unnamed_82
Caption: 1, indicating that primed hPSCs harbor an upregulated active X chromosome (Figure 4A and **Table S5**)  Table S5. RPKM of X-Linked and Autosomal Genes Used for X:A Ratio Analysis, Related to Figure 4
Genes (215): SLC10A3 F8A1 FTSJ1 TMSB15A ZXDA TCEAL9 NSDHL APEX2 PRPS2 EMD GPKOW MMGT1 RAB39B PGK1 GLUD2 RTL8B LDOC1 TFE3 VBP1 UXT CUL4B BGN PJA1 RTL8C SMARCA1 TMSB4X ZMYM3 IDH3G PRPS1 ZDHHC9 THOC2 EOLA2 RBM10 SMS SUV39H1 ATP6AP2 ELK1 SLITRK4 NAA10 GNL3L PGRMC1 HTATSF1 RNF113A HMGB3 SSR4 MAGEH1 UBQLN2 BEX3 RBMX ZXDB EBP SEPTIN6 WDR13 TCEAL7 BCAP31 NUDT10 UBL4A FAM3A GDI1 USP51 PDZD11 L1CAM KCND1 TCEAL4 ITM2A STK26 RLIM RBMX2 DKC1 SAT1 ATP6AP1 DLG3 TIMP1 GNG5B PIM2 CSTF2 FAM199X FHL1 MAGEE1 ERCC6L ZNF449 FAM50A ZIC3 LAMP2 CCNQ NUDT11 NONO HNRNPH2 PDZD4 HDAC6 SLC35A2 MOSPD1 BEX4 G6PD GPC4 SLC7A3 GABRQ HCCS C1GALT1C1 SMIM10L2B MID1IP1 MAGT1 CETN2 HSD17B10 XIAP USP11 TSR2 TEX13B GPRASP2 MSN RTL8A LAGE3 PSMD10 GSPT2 CRIPTO3 ARMCX3 SMIM10L2A RPL10 TCEAL1 TIMM17B NDUFB11 SOX3 RAP2C LAS1L NKAP IRAK1 IGBP1 OGT COX7B HCFC1 SLC16A2 PBDC1 SPIN4 CCDC22 DCAF12L1 PNMA3 MPP1 RBBP7 OTUD5 MORF4L2 SNX12 NAP1L2 ARMCX6 LPAR4 USP27X IRS4 SLC38A5 PDHA1 YIPF6 UBE2A TSPAN6 FMR1 PLS3 SLC6A8 PLP1 MAGEB17 TRO PRAF2 PQBP1 ACSL4 HUWE1 VMA21 SMIM10 SLC25A5 AMER1 PABIR2 MAGED2 TSPYL2 MED12 TAF9B SOWAHD ZNF711 MAP7D3 BEX5 UTP14A UPF3B MCTS1 FOXO4 BEX1 KCNE5 GPR50 ARMCX5 MAGED1 BCOR NDUFA1 CCDC120 TCEAL8 TMEM47 NXT2 AIFM1 OCRL NKRF GRIPAP1 GDPD2 RPL36A RPL39 FUNDC2 DYNLT3 BEX2 PORCN TIMM8A ARAF SLITRK2 PLXNA3 PRDX4 ARMCX2 PHF6 EFNB1 ZBTB33 RBM3 ARMCX1 STEEP1 PIGA GLA FLNA

Column: mmc6.xlsx-XChromosome-Unnamed_84
Caption: 1, indicating that primed hPSCs harbor an upregulated active X chromosome (Figure 4A and **Table S5**)  Table S5. RPKM of X-Linked and Autosomal Genes Used for X:A Ratio Analysis, Related to Figure 4
Genes (209): UTP14A MAGED1 SMARCA1 RAP2C PGK1 UXT GNG5B IGBP1 ARHGAP4 RBM10 PNMA3 STEEP1 ACSL4 HNRNPH2 MORF4L2 PDZD4 PBDC1 PLXNA3 L1CAM BEX3 MAGT1 MMGT1 PDHA1 ZXDB TRO FAM50A MAGED2 PORCN PLS3 PRPS1 PRAF2 TIMP1 TMSB15A NAP1L2 NKAP UPF3B USP27X UBL4A ARAF HUWE1 SLC38A5 ITM2A GRIPAP1 CRIPTO3 ZNF449 SUV39H1 RBM3 TFE3 MOSPD1 MSN PIGA CENPVL3 BEX5 SNX12 LPAR4 XIAP CETN2 EMD RNF113A SAT1 SMIM10L2A FUNDC2 ARMCX2 NXT2 PGRMC1 ELK1 BGN USP11 BEX4 GPRASP2 BEX2 BRWD3 PLP1 FMR1 IDH3G GLUD2 HCCS RLIM MCTS1 SLC6A8 TIMM8A GNL3L NDUFB11 TCEAL1 DCAF12L1 BEX1 UBE2A PQBP1 ARMCX6 HAPSTR2 SMS CCNQ NUDT10 NUDT11 LAS1L HCFC1 LAGE3 NONO USP51 DYNLT3 TSPYL2 EFNB1 SPIN4 ZBTB33 RBMX2 ZNF275 PRDX4 WDR13 SLC7A3 LAMP2 SLC16A2 PSMD10 PDZD11 ZNF711 TEX13B SLC35A2 OGT THOC2 FAM3A FOXO4 AMER1 RPL10 GABRQ GDPD2 MED12 HSD17B10 NKRF NDUFA1 ZDHHC9 FTSJ1 NSDHL ATP6AP2 RAB39B APEX2 GDI1 AIFM1 ZIC3 C1GALT1C1 RBMX YIPF6 COX7B SLC10A3 ARMCX1 UBQLN2 TSR2 HTATSF1 MID1IP1 TMEM47 CUL4B CSTF2 DKC1 RTL8A TAFAZZIN ZMYM3 VMA21 FAM199X EBP PIM2 TCEAL7 HDAC6 MAGEH1 CCDC22 PABIR2 FLNA RTL8B RTL8C BCOR GSPT2 TMSB4X RBBP7 IRS4 ARMCX5 OTUD5 BCAP31 G6PD ERCC6L TCEAL8 SOWAHD SLITRK4 KCNE5 PHF6 RPL39 MAGEE1 RPL36A HMGB3 EOLA2 LDOC1 ATP6AP1 DLG3 TSPAN6 NAA10 ARMCX3 GPC4 TCEAL9 GPR50 SLC25A5 VBP1 PJA1 SMIM10 TCEAL4 MPP1 GLA SSR4 SMIM10L2B MAGEB17 TIMM17B IRAK1 STK26 GPKOW

Column: mmc6.xlsx-XChromosome-Unnamed_85
Caption: 1, indicating that primed hPSCs harbor an upregulated active X chromosome (Figure 4A and **Table S5**)  Table S5. RPKM of X-Linked and Autosomal Genes Used for X:A Ratio Analysis, Related to Figure 4
Genes (208): LAMP2 RPL36A GABRQ IDH3G SLC7A3 EMD BGN NXT2 FMR1 TEX13B XIAP RAB39B NKAP PORCN SPIN4 YIPF6 IRAK1 GRIPAP1 G6PD F8A1 GPKOW HCCS BEX1 NDUFA1 GPRASP2 SLC10A3 VMA21 FUNDC2 UPF3B AIFM1 FLNA TCEAL8 PQBP1 GPR50 ATP6AP2 SOWAHD PHF6 CCNQ MAGEB17 SMS RNF113A ARMCX3 COX7B TMSB15A KCNE5 RTL8A TCEAL4 PRPS1 STK26 BEX3 HMGB3 NUDT10 TIMM8A RLIM UXT FTSJ1 ZNF711 GLUD2 TMSB4X IRS4 LAGE3 DYNLT3 TFE3 PIGA PLP1 NAA10 TSPYL2 GNG5B PRAF2 ZIC3 DCAF12L1 RBM3 HDAC6 OGT GNL3L PLXNA3 RBM10 USP51 EOLA2 CRIPTO3 FAM50A NKRF TRO FOXO4 TCEAL9 GSPT2 OTUD5 WDR13 ARMCX5 BCOR HTATSF1 L1CAM ZXDB USP27X TCEAL7 APEX2 ATP6AP1 RBBP7 FAM3A FAM199X TMEM47 GPC4 PDZD4 CUL4B THOC2 RBMX RTL8C PGK1 PDHA1 HNRNPH2 SSR4 MSN SMARCA1 GLA MAGEE1 PNMA3 PDZD11 ZNF275 TIMM17B SLC25A5 SMIM10L2A MAGED1 MAGT1 HUWE1 NAP1L2 MMGT1 ARAF ACSL4 LAS1L SLC16A2 BEX2 EBP MORF4L2 SUV39H1 NUDT11 TIMP1 PLS3 MED12 MAGED2 BEX4 ARMCX2 RAP2C ZDHHC9 SMIM10L2B STEEP1 BCAP31 UBQLN2 UBE2A ELK1 CETN2 TSPAN6 SMIM10 RPL39 MCTS1 MOSPD1 DKC1 CCDC22 BEX5 RPL10 PRDX4 GDI1 CSTF2 ZBTB33 UTP14A ARHGAP4 ARMCX6 PGRMC1 MID1IP1 IGBP1 SNX12 MPP1 PSMD10 ITM2A UBL4A LDOC1 NSDHL LPAR4 HSD17B10 PJA1 TCEAL1 RTL8B ZMYM3 DLG3 C1GALT1C1 TSR2 HCFC1 PABIR2 RBMX2 BRWD3 CENPVL3 MAGEH1 GDPD2 NONO PIM2 PBDC1 SLC38A5 SLC6A8 VBP1 SLITRK4 ERCC6L ARMCX1 EFNB1 USP11 SAT1 SLC35A2 AMER1 NDUFB11 ZNF449

Column: mmc6.xlsx-XChromosome-Unnamed_87; mmc6.xlsx-XChromosome-Unnamed_88
Caption: 1, indicating that primed hPSCs harbor an upregulated active X chromosome (Figure 4A and **Table S5**)  Table S5. RPKM of X-Linked and Autosomal Genes Used for X:A Ratio Analysis, Related to Figure 4
Genes (127): RTL8B APEX2 FTSJ1 MMGT1 RBM10 C1GALT1C1 RBMX2 NDUFA1 MORF4L2 RTL8C IDH3G TFE3 GLA NAA10 CUL4B RAP2C TCEAL8 BEX3 CCNQ ATP6AP2 PLP1 ZIC3 RBMX VMA21 RLIM PSMD10 BRWD3 PBDC1 UBE2A GNL3L NXT2 SLC7A3 PQBP1 HDAC6 TMSB4X ARMCX2 DDX53 RNF113A PLS3 ZXDB TIMM8A HCFC1 TAF9B RBBP7 CSTF2 EMD THOC2 ARMCX3 UBL4A EBP PRDX4 HCCS ZMYM3 TSPYL2 SNX12 ARMCX5 FAM50A PGK1 MID1IP1 XIAP TIMM17B NDUFB11 SLC35A2 GDPD2 ZBTB33 PIGA SMIM10L2A UTP14A HUWE1 LAGE3 DLG3 RTL8A FOXR2 PDZD11 SSR4 UXT GSPT2 BEX4 GPKOW COX7B TRO SPIN4 SAT1 PDHA1 PRPS1 SLC6A8 IRAK1 TSR2 LUZP4 GABRQ HNRNPH2 DKC1 HMGB3 ARMCX1 GDI1 OGT ARAF BEX2 RPL36A FLNA HSD17B10 PGRMC1 PJA1 SLC10A3 RBM3 HTATSF1 CRIPTO3 TCEAL9 UBQLN2 RPL10 CETN2 LAS1L MAGEB2 PIM2 SLC25A5 FAM199X TSPAN6 BCAP31 ELK1 MAGED2 TIMP1 ATP6AP1 FAM3A USP11 G6PD RPL39 NONO

Column: mmc6.xlsx-XChromosome-Unnamed_90; mmc6.xlsx-XChromosome-Unnamed_91
Caption: 1, indicating that primed hPSCs harbor an upregulated active X chromosome (Figure 4A and **Table S5**)  Table S5. RPKM of X-Linked and Autosomal Genes Used for X:A Ratio Analysis, Related to Figure 4
Genes (127): GDI1 LAS1L SLC10A3 FLNA RNF113A RTL8A HNRNPH2 ZBTB33 ARMCX1 RPL10 G6PD GNL3L FAM3A ARMCX3 RBMX2 MORF4L2 NONO RPL36A PLS3 NXT2 GLA SLC7A3 PRPS1 TRO GDPD2 FOXR2 RTL8B PQBP1 OGT TSR2 BCAP31 RBM10 TFE3 UBE2A TIMM8A MMGT1 TMSB4X RLIM MCTS1 BEX4 FTSJ1 TCEAL9 MAGED2 MID1IP1 PIGA TAF9B TIMM17B USP11 HCFC1 LAGE3 PDHA1 NAA10 GABRQ UXT SPIN4 IDH3G EMD THOC2 PDZD11 EBP VMA21 BRWD3 PBDC1 ZMYM3 TCEAL4 NDUFB11 RPL39 PRDX4 SSR4 ELK1 TSPYL2 SNX12 RBM3 SLC6A8 HTATSF1 ZIC3 MAGEB2 PIM2 SMIM10L2A FAM50A FAM199X ATP6AP2 SLC25A5 HDAC6 XIAP ARMCX2 RBMX CETN2 SAT1 COX7B RAP2C RBBP7 UBQLN2 ARAF APEX2 HUWE1 PLP1 CSTF2 LUZP4 GLUD2 HCCS HSD17B10 UTP14A TSPAN6 PGK1 PJA1 SLC35A2 C1GALT1C1 BEX2 GPKOW PGRMC1 ATP6AP1 CUL4B RTL8C CCNQ ARMCX5 GSPT2 CRIPTO3 DKC1 NDUFA1 PSMD10 DLG3 BEX3 IRAK1 HMGB3 TCEAL8 UBL4A

Column: mmc6.xlsx-XChromosome-Unnamed_93; mmc6.xlsx-XChromosome-Unnamed_94
Caption: 1, indicating that primed hPSCs harbor an upregulated active X chromosome (Figure 4A and **Table S5**)  Table S5. RPKM of X-Linked and Autosomal Genes Used for X:A Ratio Analysis, Related to Figure 4
Genes (128): RPL36A APEX2 TRO GDPD2 DDX53 TAF9B RBM3 FTSJ1 BRWD3 TSR2 RBMX ARMCX5 DLG3 BCAP31 HCFC1 SSR4 THOC2 ATP6AP2 PIGA HTATSF1 ARAF TSPAN6 SAT1 CETN2 PSMD10 RPL39 HSD17B10 RBBP7 TCEAL9 MAGED2 BEX3 USP11 FLNA NONO FAM50A NDUFA1 SLC6A8 PIM2 EMD IDH3G PRPS1 GSPT2 TMSB4X RTL8A TFE3 PDHA1 DKC1 UBE2A CRIPTO3 G6PD SMIM10L2A LUZP4 FOXR2 HCCS BEX4 RNF113A ELK1 SNX12 MAGEB2 PBDC1 OGT SLC35A2 MMGT1 UXT ARMCX2 GDI1 CCNQ PJA1 LAGE3 FAM199X GPKOW GLA UTP14A ZIC3 XIAP UBL4A ZXDB GNL3L HMGB3 NDUFB11 HNRNPH2 PGRMC1 TSPYL2 EBP PLP1 PGK1 ARMCX1 VMA21 PLS3 HDAC6 PDZD11 USP51 TCEAL8 RBM10 MORF4L2 CSTF2 UBQLN2 SLC10A3 GABRQ NAA10 TIMM8A RAP2C RBMX2 SLC7A3 ATP6AP1 PQBP1 PRDX4 NXT2 SLC25A5 FAM3A RTL8C RPL10 LAS1L TIMM17B BEX2 MID1IP1 RTL8B IGBP1 IRAK1 HUWE1 ARMCX3 C1GALT1C1 ZBTB33 SPIN4 ZMYM3 COX7B CUL4B RLIM

Column: mmc6.xlsx-XChromosome-Unnamed_96
Caption: 1, indicating that primed hPSCs harbor an upregulated active X chromosome (Figure 4A and **Table S5**)  Table S5. RPKM of X-Linked and Autosomal Genes Used for X:A Ratio Analysis, Related to Figure 4
Genes (139): ARAF EBP SLC10A3 CETN2 BRWD3 PRPS1 ARMCX5 MMGT1 TFE3 TSPAN6 FAM199X OGT ARMCX3 USP27X TSR2 RPL10 XIAP LUZP4 GSPT2 PRDX4 MID1IP1 MAGEB2 SMIM10L2A ITGB1BP2 SNX12 HTATSF1 UBE2NL RPL39 UBL4A TMSB4X FTSJ1 UTP14A SLC6A8 PQBP1 RLIM ZNF449 HSD17B10 RPL36A IRAK1 TIMM17B ARMCX1 TIMP1 ATP6AP2 ZBTB33 LAGE3 NDUFA1 ZXDB C1GALT1C1 FMR1 BGN TRO RBM3 ZMYM3 MAGED2 PJA1 LPAR4 FLNA GRIPAP1 RTL8B GNL3L PHKA1 HCCS RBBP7 BCAP31 ATP6AP1 PBDC1 EMD PSMD10 RBM10 TCEAL8 LAS1L GDI1 CCNQ HCFC1 GABRQ CSTF2 HUWE1 DDX53 PLS3 TCEAL9 APEX2 PIGA RTL3 SLC35A2 GPKOW MAGT1 MORF4L2 TAFAZZIN NAA10 DKC1 SLC7A3 NDUFB11 TSPYL2 IDH3G ARMCX2 RTL8C LDOC1 UBQLN2 FAM50A GLUD2 CUL4B MSN UXT HMGB3 PDZD11 LAMP2 PDHA1 BEX4 NXT2 ELK1 PGK1 RBMX2 G6PD CRIPTO3 SSR4 BEX3 HNRNPH2 SPIN4 ITM2A RTL8A GLA NONO PGRMC1 THOC2 GDPD2 TIMM8A VMA21 RBMX DLG3 TAF9B MCTS1 SAT1 PIM2 HDAC6 RAP2C FAM3A RNF113A COX7B SLC25A5

Column: mmc6.xlsx-XChromosome-Unnamed_97
Caption: 1, indicating that primed hPSCs harbor an upregulated active X chromosome (Figure 4A and **Table S5**)  Table S5. RPKM of X-Linked and Autosomal Genes Used for X:A Ratio Analysis, Related to Figure 4
Genes (138): VMA21 RTL8B TIMP1 UBL4A HMGB3 ATP6AP2 ZXDB HSD17B10 G6PD LUZP4 HUWE1 TFE3 TCEAL9 MAGED2 GRIPAP1 ATP6AP1 CETN2 EBP ARMCX1 FAM50A PJA1 RBBP7 SAT1 ZNF449 PSMD10 BRWD3 RPL36A CRIPTO3 MCTS1 HTATSF1 LAGE3 EMD PBDC1 ARMCX2 CUL4B MAGEB2 RPL10 GPKOW PQBP1 HCCS NONO TAF9B SLC35A2 TMSB4X PRDX4 PIM2 DLG3 LDOC1 GNL3L PHKA1 TSPAN6 SLC7A3 RNF113A TCEAL8 LPAR4 RBMX2 GLUD2 MSN PRPS1 COX7B HCFC1 PIGA APEX2 SLC6A8 LAS1L PDHA1 IRAK1 FMR1 RAP2C MID1IP1 GLA CCNQ NXT2 RTL3 SSR4 GDI1 C1GALT1C1 IDH3G MMGT1 TSR2 FAM3A SLC25A5 HNRNPH2 RBM10 NDUFA1 ARMCX3 PGK1 GDPD2 XIAP BEX3 ZMYM3 TSPYL2 SNX12 TRO RTL8A GSPT2 GABRQ TIMM8A SPIN4 UBE2NL OGT BEX4 PDZD11 USP27X HDAC6 PLS3 TIMM17B MORF4L2 FLNA LAMP2 FAM199X ITGB1BP2 SLC10A3 UBQLN2 UTP14A RPL39 RLIM FTSJ1 ZBTB33 DDX53 ITM2A ARMCX5 CSTF2 ARAF DKC1 NAA10 SMIM10L2A UXT PGRMC1 NDUFB11 ELK1 RBM3 BCAP31 RBMX RTL8C MAGT1 BGN THOC2

Column: mmc6.xlsx-XChromosome-Unnamed_99
Caption: 1, indicating that primed hPSCs harbor an upregulated active X chromosome (Figure 4A and **Table S5**)  Table S5. RPKM of X-Linked and Autosomal Genes Used for X:A Ratio Analysis, Related to Figure 4
Genes (210): ARMCX1 NKRF COX7B HMGB3 PDZD4 ZNF711 CRIPTO3 GPKOW ARMCX6 GSPT2 ERCC6L ZBTB33 DYNLT3 PDZD11 SLC35A2 TMEM47 VMA21 MSN MAGED1 UTP14A ITM2A HPRT1 DCAF12L1 MAGT1 HUWE1 VBP1 FAM3A PLP1 BEX3 ATP6AP1 USP27X NXT2 PIM2 C1GALT1C1 FUNDC2 RBM10 YIPF6 SLC6A8 LAGE3 ARAF AMER1 ELK1 USP51 EFNB1 OCRL AGTR2 NDUFB11 STK26 RPL36A SMIM10 RP2 PABIR2 GDPD2 PRAF2 SUV39H1 TMSB15A LAMP2 TIMP1 UXT KCNE5 MAGEB17 SSR4 RTL8B PIGA FTSJ1 GPRASP2 MPP1 STEEP1 HTATSF1 TSPAN6 IDH3G PQBP1 UBL4A IGBP1 TFE3 MED12 CCDC22 LDOC1 DLG3 RNF113A MOSPD1 TCEAL9 HSD17B10 NAA10 RAB39B RPL10 CCNQ OGT TAF9B ATP6AP2 MAGEE1 SLC10A3 ACSL4 NDUFA1 PJA1 CSTF2 FAM199X TRO GNG5B ARMCX2 UBE2A TCEAL4 TCEAL8 NUDT11 BEX2 LPAR4 SLC7A3 RLIM TAFAZZIN HCFC1 BGN FHL1 RTL8C IRS4 UBQLN2 MMGT1 PGRMC1 ARMCX5 SAT1 SMIM10L2B RTL5 NSDHL MAGEH1 TCEAL1 PRPS1 OTUD5 TIMM8A NUDT10 SMIM10L2A CUL4B L1CAM RBM3 APEX2 USP11 ZIC3 BRCC3 SOX3 GNL3L FMR1 UPF3B WDR13 NAP1L2 TSPYL2 PBDC1 PDHA1 SMS GRIPAP1 NKAP MID1IP1 NONO MCTS1 AIFM1 BCAP31 HCCS FOXO4 FLNA SMARCA1 IRAK1 BEX4 PLS3 EOLA2 CHST7 TSR2 RBMX PHF6 SLC25A5 CENPVL3 G6PD CCDC120 FAM50A EBP RPS6KA3 SNX12 ZMYM3 ARMCX3 HNRNPH2 SLITRK2 ZXDB GLA GPC4 MORF4L2 GLUD2 RAP2C XIAP PRDX4 TIMM17B RTL8A TMSB4X ZDHHC9 THOC2 LAS1L RBBP7 SPIN4 DKC1 HDAC6 CETN2 ZNF449 PLXNA3 RPL39 EMD ZNF185 ACOT9 BEX1 GDI1 PORCN PSMD10 SH3BGRL RBMX2 MAGED2 PGK1
